Paper: PMC5955864
Gene lists read by software from the paper's tables and supplementary files (Rummagene). Names were converted to human gene symbols, whatever the organism studied; row order is not kept.

Column: 41388_2018_133_MOESM8_ESM.xlsx-2_folds_84_up_genes-Supplementary_Table_S3_Twenty-seven_repressed_genes_by_the_depletion_of_EZH2
Caption: using microarrays. Eighty-four upregulated genes (Supplementary Table S2) and 27 downregulated genes (Supplementary Table **S3**)  Supplementary Table S3
Genes (16): LASP1NB, ADGRD1, MPRIP, CSDC2, TOR4A, GPAT2, EZH2, COL1A1, CHD5, N4BP2L1, CLEC4F, FAM167B, GCGR, CPSF4L, OTOG, SLC16A5

Column: 41388_2018_133_MOESM7_ESM.xlsx-2_folds_84_up_genes-Supplementary_Table_S2_Eighty-four_de-repressed_genes_by_the_depletion_of_EZH2
Caption: expression profiles, we performed a transcriptome analysis using microarrays. Eighty-four upregulated genes (Supplementary Table **S2**)  Supplementary Table S2
Genes (74): BATF3, NOVA2, LCP1, SLC7A8, CAV2, IL32, GLYATL1, HOPX, CXCL12, GCNT1, ALCAM, SSX4B, GUCY1B1, STMN2, CMTM7, PTPN3, TRIM63, KCNAB1, PTPRZ1, LY6D, TNF, FRMD3, CXCL2, PRRX1, CA13, HOXD1, ST8SIA5, MYH15, GCA, RLN2, GRAMD1B, FMO4, ASTN1, TLR7, UBD, PTGER4, TANC2, MPZL3, TRABD2B, GRIA3, IRAK2, KLRC1, IFIH1, THEM5, NTRK1, AARD, CDHR3, PLXDC1, CNKSR3, HLA-DPA1, LTB, TLR3, MPP4, RERG, SLC39A8, TMEM255A, FAM241A, C3, SNCA, NFAM1, CD200, FAS, APOL6, HMCN2, TNIK, RARB, NOVA1, TMEM100, CHRDL1, MICB, GNG11, CSGALNACT1, PCGF5, PKIB
